Source: Rummagene, which extracts columns of genes from supplementary tables. Genes are given as human symbols even where the study used another organism, and not in the table's order.

Genes (1560): AADAT, AARS2, ABCB7, ABCC4, ABHD16A, ABI2, ABL1, ABTB3, ACACA, ACADM, ACBD4, ACLY, ACOT11, ACP1, ACP2, ACTN1, ACTR1A, ACTR2, ACVR2B, ACY1, ADAM12, ADAMTS5, ADAMTS7, ADGRA3, ADHFE1, ADI1, ADK, ADPRM, AFAP1L2, AFMID, AGTRAP, AHDC1, AIF1, AIP, AK4, AKAP17A, AKT1S1, ALG3, ALG8, ALG9, ALMS1, ALPK2, AMT, AMZ2, ANAPC1, ANAPC13, ANKEF1, ANKRD20A1, ANKRD33B, ANKRD39, ANKRD44, ANO4, ANO7, ANXA2, ANXA9, AP1AR, APBB1IP, APH1A, API5, APOA5, APOBEC3D, APOE, APOL3, APOOL, APPL2, AQP7, AQP9, AQR, ARF6, ARFGEF1, ARHGAP15, ARHGAP32, ARHGAP45, ARHGAP9, ARHGDIA, ARHGDIB, ARHGEF37, ARID4A, ARID5B, ARK2C, ARLN, ARMC1, ARMC6, ARMCX4, ARPC1B, ARPC3, ARPC5, ASB13, ATAD3B, ATF5, ATF7IP, ATG14, ATG16L1, ATL2, ATN1, ATOSA, ATP13A1, ATP13A2, ATP5IF1, ATP5MF, ATP6V0B, ATP6V0E2, AUNIP, AVPI1, AZIN1, B2M, B3GALNT2, B4GALT3, BAG2, BAHD1, BANF1, BARX1, BBS9, BET1L, BICDL1, BLTP1, BMP2K, BNC1, BPIFB3, BPNT2, BRAF, BRD3, BRD8, BRF1, BRICD5, BRME1, BST1, BTN3A2, BUB1, BZW2, C11orf71, C11orf96, C17orf67, C19orf38, C19orf73, C1QA, C1QBP, C1QC, C1QTNF1, C1orf162, C22orf39, C2CD2L, C4A, C4B, C5AR1, C5AR2, C5orf24, C6orf132, C8orf58, C8orf76, CA10, CACHD1, CACNA1A, CACNA1C, CACNA2D3, CACNB2, CAD, CALR, CAMK2N2, CAMKK2, CAMKMT, CAPN15, CAPN2, CAPN7, CARD18, CASQ2, CASS4, CAVIN1, CBLL1, CC2D2B, CCDC127, CCDC174, CCDC185, CCDC51, CCDC69, CCDC80, CCDC9B, CCL26, CCL28, CCND1, CCND3, CCNF, CCSAP, CCSER2, CCT5, CD163L1, CD1D, CD300A, CD33, CD34, CD36, CD5, CD55, CD58, CD83, CDC23, CDC42BPA, CDC42EP2, CDC42EP3, CDC50B, CDC73, CDCA5, CDCA8, CDH12, CDIN1, CDK12, CDK6, CDK7, CDKN2AIP, CDKN2B, CDKN3, CEBPD, CEBPZOS, CELSR2, CENPH, CENPO, CEP128, CEP192, CEP55, CERKL, CERT1, CFAP20, CFAP95, CFB, CFD, CFI, CFL2, CGB2, CHAF1B, CHERP, CHI3L2, CHID1, CHMP6, CHORDC1, CHRNA5, CIDEB, CIROZ, CKAP4, CKB, CKMT2, CLASP2, CLDN5, CLEC14A, CLEC4E, CLEC4G, CLIP1, CLTA, CLTB, CLTC, CLU, CMC2, CNGA4, CNN2, CNNM4, CNOT11, CNOT12, CNRIP1, CNTNAP1, COA6, COL10A1, COL1A1, COL4A2, COL4A6, COL5A3, COL9A3, COLQ, COMMD5, COMT, COPG1, COPS2, COQ7, COX14, COX16, COX4I1, COX5B, COX7A2, CPEB4, CPSF1, CPSF3, CR1, CRACR2A, CRADD, CRCP, CREB3L1, CRIP3, CRIPTO3, CRISPLD2, CRY2, CRYBB1, CRYGD, CRYL1, CRYZL1, CSF2RB, CSPG4, CSPP1, CSRNP3, CSRP1, CSTA, CT45A3, CT45A5, CT83, CTNND1, CTRC, CTSB, CTSD, CTSO, CTSV, CTTNBP2, CUL7, CX3CL1, CXCL5, CXCR2, CXorf38, CYB561, CYB5D2, CYFIP2, CYP20A1, CYP27B1, CYP27C1, CYP2U1, CYRIA, CYRIB, DACT3, DAGLA, DAPP1, DARS1, DBNDD2, DCAF12L1, DCK, DCN, DCUN1D1, DCUN1D4, DDX56, DDX6, DECR2, DEDD, DEF6, DEK, DENND6A, DERL3, DES, DFFB, DHFR2, DHRS2, DHX33, DHX58, DICER1, DIDO1, DIO3, DIP2B, DIRAS3, DKK2, DMAP1, DMD, DMPK, DMXL1, DNAJA3, DNAJC11, DNAJC19, DNAJC25, DNAJC27, DNASE1, DNM1, DNMT1, DNMT3B, DONSON, DPAGT1, DPEP2, DPF2, DPH2, DPH6, DPP10, DPYSL3, DRAM1, DSE, DTD2, DTNA, DUSP1, DUSP22, DUSP4, DUSP8, DYNC1I2, DYNLL1, DYNLRB2, DZIP3, E2F5, EAF2, EARS2, EBF4, ECRG4, EDF1, EDN3, EFL1, EHD3, EIF3K, EIF4E2, EIF4EBP3, ELF2, ELOB, ELOVL6, ELOVL7, EMC6, EMD, EMP1, EMSY, ENAM, ENTPD1, ENTPD3, ENTR1, EOLA2, EP400, EPB41L1, EPHB1, EPS8L1, ERI2, ERLEC1, ESCO2, ESF1, ESPL1, ESYT1, ETNK1, ETV4, EVX1, EXOC2, EXOG, EXT2, EYA3, FAM107B, FAM110D, FAM120C, FAM131A, FAM133A, FAM161B, FAM171A2, FAM174B, FAM174C, FAM178B, FAM222A, FAM228B, FAM241B, FAM43B, FAM47E-STBD1, FAM86B1, FAM89A, FAM89B, FAM91A1, FAN1, FAP, FARSA, FBXL16, FBXL20, FBXL7, FBXO25, FBXO3, FBXO30, FBXO5, FBXW12, FCGR2B, FCHO2, FCHSD1, FCRL3, FEM1C, FGF22, FGF5, FGF7, FHAD1, FHOD3, FILIP1, FILIP1L, FKBP11, FKBP14, FKBP1B, FKBP4, FKTN, FLG, FLG2, FLVCR1, FLYWCH2, FMNL3, FNBP1, FOLR3, FOXI3, FOXJ3, FOXM1, FOXN3, FOXO3B, FPR1, FREM2, FRMD4B, FRMD6, FRYL, FSD1, FTSJ1, FUCA2, FUT7, FXR2, FXYD1, FXYD5, G2E3, GABRR2, GADD45G, GAL3ST3, GAL3ST4, GALE, GALNS, GALNT11, GALNT17, GARIN4, GARRE1, GAS2, GATA3, GATA5, GATAD2A, GBGT1, GBP5, GDI2, GDNF, GDPD2, GEM, GEMIN5, GGACT, GIMAP5, GIMAP6, GIMAP7, GINS2, GIP, GJA4, GJA5, GJC1, GLIPR2, GMFB, GNA11, GNA15, GNE, GNL2, GNPTG, GOLGA1, GOLGA6L9, GOLM1, GPALPP1, GPATCH11, GPATCH8, GPC2, GPR137B, GPR183, GPR3, GPRASP1, GPT2, GPX1, GRAP, GRIA3, GRIN2A, GRK6, GRPR, GRSF1, GSS, GSTK1, GTF2F2, H2AC12, H2AJ, H2BC15, H2BC9, H3-5, H3C11, H3C12, H3C7, HACD3, HAND1, HAS2, HBB, HDX, HEATR6, HELLS, HEPH, HERC5, HFE, HGFAC, HGS, HIBADH, HIF1AN, HINFP, HIPK1, HIPK4, HMBS, HMGA1, HMMR, HNRNPK, HOATZ, HOMER3, HOXA6, HOXB7, HOXB9, HOXD8, HR, HRAS, HS3ST3B1, HSD17B10, HSD17B14, HSD3B7, HSPB3, HSPB6, HSPBP1, HTD2, HTR1B, HYAL2, HYCC1, HYDIN, ICAM1, IFI44, IFT38, IGLON5, IGSF1, IGSF9B, IKBIP, IL18R1, IL18RAP, IL1R2, IL36G, IL6R, IMPDH2, INTS15, IPO9, IQGAP3, IRAG2, IRAK1BP1, IRF2, IRF9, ISCA1, ISL2, ISLR, ISOC1, ITGA2, ITGA7, ITGB1BP2, ITGB3, ITGB7, ITIH6, ITM2B, ITPK1, JADE1, JPH2, JRK, KANK1, KAT2B, KATNAL1, KATNB1, KBTBD3, KBTBD6, KCNJ8, KCNK2, KCNK3, KCNMB2, KCNQ1, KCTD11, KCTD19, KDM1A, KDM4A, KEAP1, KIAA0753, KIAA1549L, KIF15, KIF20A, KIF20B, KIF21B, KLF11, KLF16, KLF7, KLF8, KLHDC2, KLHDC3, KLHL38, KLLN, KLRC4-KLRK1, KRABD3, KRTAP5-1, KTN1, KYAT1, LACTB2, LAMA3, LAPTM4A, LBHD1, LDAF1, LDHD, LDLRAD2, LDLRAP1, LGALS3BP, LGALS9, LHFPL2, LIG3, LILRA1, LILRA6, LILRB1, LLGL1, LLPH, LMNB1, LNP1, LOC100533997, LPAR6, LPP, LRG1, LRP12, LRP3, LRPPRC, LRRC14, LRRC37A, LRRC40, LRRC49, LRRC53, LRRC63, LRRC71, LRRFIP2, LSAMP, LSM12, LSM5, LSMEM1, LTBP1, LUM, LUZP2, LXN, LYNX1, LYPD1, LYPD8, LYSMD4, LYVE1, MAB21L1, MAF, MAGEA10, MAGEB3, MAGED1, MAGED2, MAGOHB, MANEA, MANSC1, MANSC4, MAP3K1, MAP3K20, MAP3K6, MAP4, MAPKAPK2, MAPRE2, MAPRE3, MARK3, MASTL, MBLAC2, MCFD2, MCM10, MCOLN2, MCUB, MDC1, MEAK7, MED17, MED7, MEGF10, METTL21A, METTL26, MFAP1, MFAP5, MGAT5, MIF4GD, MIGA2, MINPP1, MKRN2, MLLT6, MMACHC, MMD, MMP24OS, MMRN1, MNAT1, MOB3C, MOG, MORN2, MORN5, MPP1, MPP7, MPRIP, MRGPRD, MRM2, MRM3, MRNIP, MRPL43, MRPL46, MRPL49, MRPL51, MRPL55, MRPS15, MRPS34, MRPS7, MS4A6E, MSL1, MSMO1, MT-ND5, MT1H, MTBP, MTFMT, MTFP1, MTHFR, MTIF3, MTM1, MTMR7, MTTP, MTUS2, MTX1, MUC22, MYCBPAP, MYL12A, MYO1B, MYO1C, MYO1F, MYO1G, MYO3B, MYORG, NAA25, NACA, NADK, NALF1, NANS, NAP1L2, NARS1, NCAM1, NCBP2, NCF2, NCOR1, NCS1, NDE1, NDNF, NDUFA1, NDUFC1, NDUFS3, NECAP2, NEK1, NEK7, NELFCD, NELFE, NEU1, NEUROD4, NFAM1, NFRKB, NGFR, NGLY1, NHERF1, NHLRC3, NHS, NINJ1, NME2, NME3, NMUR2, NOB1, NOP9, NOPCHAP1, NOTCH4, NPAS4, NPIPB3, NPIPB7, NPIPB8, NPM3, NPNT, NPW, NR1D1, NR3C2, NR4A3, NRARP, NRIP3, NSG2, NSUN3, NUCLEOLIN, NUDT10, NUP210, NUTM2F, NVL, NXPH2, OGFOD1, OPA1, OR1F1, OR2M4, OR51B4, OR6F1, ORC4, ORM2, OS9, OSBPL1A, OSBPL6, OSER1, OSTF1, OTULINL, OXLD1, P2RY12, P4HTM, PABIR3, PABPC1L2A, PABPC1L2B, PABPN1, PAFAH1B3, PAIP2B, PALB2, PANK1, PAPSS2, PAQR8, PARD3, PARD6B, PARL, PARM1, PARP6, PAWR, PAX3, PCDHA1, PCDHA13, PCED1A, PCOLCE, PCOLCE2, PDCD11, PDCD2L, PDCL2, PDE1A, PDE7A, PDGFC, PDGFRA, PDIA4, PDK1, PDK2, PDPK1, PDPN, PDS5B, PEBP1, PEX11A, PEX11G, PEX19, PFAS, PGAM1, PGPEP1, PGR, PHB2, PHC3, PHF1, PHF19, PHF20L1, PHLDA2, PHLPP2, PHOSPHO2, PI16, PIAS3, PIF1, PIGP, PIGW, PIK3C2B, PIK3IP1, PIK3R1, PINLYP, PIP4K2A, PIP5K1A, PKD1, PKD2L1, PLA2G12A, PLA2G2A, PLA2G2D, PLAG1, PLAGL2, PLAT, PLAU, PLB1, PLBD1, PLCB4, PLCH1, PLD2, PLEKHG3, PLEKHJ1, PLEKHM3, PLET1, PLPP5, PLPPR5, PMPCB, PMS2, PNPLA7, POFUT1, POGK, POLA1, POLD1, POLE, POLR1A, POLR1C, POLR3A, POLR3D, POMK, POPDC2, POU2F1, POU2F2, POU4F1, POU5F2, PP2D1, PPARG, PPDPFL, PPFIA1, PPIL1, PPIP5K1, PPIP5K2, PPM1A, PPM1D, PPP1R11, PPP1R37, PPP1R9B, PPP2R2D, PPP2R5A, PPP5C, PRDM1, PRDM10, PRDM5, PREPL, PRICKLE2, PRKAA1, PRKAA2, PRKAB2, PRKCQ, PRKRA, PRMT2, PRPF39, PRPSAP2, PRR11, PRRC2A, PRRT3, PRSS27, PRSS36, PRSS50, PRSS55, PSG5, PSMB10, PSMB2, PSMB8, PSMC1, PSMC4, PSME4, PSORS1C1, PSTPIP1, PTCD2, PTDSS2, PTGDS, PTGES3L-AARSD1, PTK7, PTPN18, PTPN7, PTPRM, PTRHD1, PWWP3B, PXDC1, PYCR1, PYCR3, PYM1, PYY, QDPR, QNG1, RAB12, RAB13, RAB30, RAB32, RAB5B, RABEPK, RABGAP1, RABGGTA, RABGGTB, RAD21, RAD50, RAD9B, RAN, RANBP2, RANBP3L, RASA3, RASD2, RASGEF1B, RASL10B, RASL12, RASSF4, RBKS, RBM12B, RC3H1, RCAN1, RCBTB1, RCE1, REEP1, REPS2, REST, RETREG3, RFX5, RFX8, RGN, RGS22, RGS9, RHBDL1, RHOG, RHOXF1, RIBC2, RIGI, RILPL2, RIMS2, RING1, RINT1, RITA1, RLF, RLN2, RMP64, RNASE1, RNF123, RNF128, RNF167, RNF32, RNF7, ROBO1, RPL10L, RPL13, RPL13A, RPL15, RPL17, RPL22L1, RPL27, RPL32, RPL38, RPL7A, RPLP1, RPN1, RPRD1A, RPRD1B, RPS11, RPS13, RPS27L, RPS3, RPS6KL1, RPSA, RRAD, RRAGA, RRBP1, RRP1, RRP15, RRS1, RSBN1, RSBN1L, RSPO4, RSRC1, RTKN, RTL8C, RTRAF, RUNDC1, RUSF1, S100A14, S100A9, S100Z, S1PR4, SACK1G, SAG, SAMD14, SAMD4A, SAP30, SAPCD2, SAT2, SCAND3, SCARF1, SCARF2, SCN3A, SCN5A, SCNM1, SCO1, SCRG1, SDAD1, SDF4, SDHAF2, SDHC, SDR39U1, SEC11A, SECISBP2, SECISBP2L, SECTM1, SEL1L2, SEMA3A, SEMA4C, SEMA4F, SENP8, SEPTIN11, SERPINB1, SERPING1, SETD6, SF3A3, SF3B3, SFMBT1, SGCB, SGMS2, SGPL1, SGSM3, SH2B1, SH3KBP1, SIM2, SIN3A, SIPA1L3, SLA2, SLAIN2, SLC15A3, SLC22A3, SLC25A37, SLC25A4, SLC25A53, SLC27A6, SLC29A3, SLC2A10, SLC2A8, SLC30A7, SLC31A1, SLC35E4, SLC37A1, SLC38A5, SLC38A9, SLC46A1, SLC49A4, SLC4A11, SLC51A, SLC61A1, SLC66A1, SLC6A6, SLC71A1, SLC7A5, SLC7A7, SLFN11, SLIRP, SMARCC1, SMIM3, SMTN, SNAPC1, SNCG, SNED1, SNRNP200, SNRPB2, SNX2, SNX5, SOCS4, SOCS5, SORT1, SOWAHD, SPACDR, SPATA12, SPATA31C1, SPATA31F3, SPDYE1, SPEF2, SPOP, SPP1, SPRING1, SPSB1, SPSB4, SPTLC3, SPTY2D1, SPZ1, SRGAP1, SRPRA, SRRM2, SRRM3, SSBP2, ST3GAL5, ST6GALNAC5, STAB1, STAG2, STARD6, STIM2, STK17B, STK26, STK38, STK39, STMP1, STON1, STRBP, STRN3, STT3A, STT3B, STUB1, STYX, SULF2, SUMO3, SUPT20HL2, SUPT6H, SUSD5, SYCE2, SYNC, SYNPO2, TAB3, TACR2, TADA1, TAF4, TAF6, TAGLN2, TANC1, TAPT1, TASOR2, TAX1BP3, TBC1D5, TBKBP1, TBX6, TC2N, TCEAL4, TCEAL9, TCEANC2, TCERG1, TENM2, TENM4, TENT5B, TENT5C, TESK2, TESMIN, TEX10, TFCP2, TFF3, TFRC, TG, TGFB1I1, TGFBR2, THAP9, TIE1, TIGD1, TIMM10B, TIMP1, TINAGL1, TIPRL, TLCD2, TLR9, TM4SF1, TMBIM1, TMC6, TMED3, TMED6, TMEM120A, TMEM132A, TMEM132C, TMEM145, TMEM160, TMEM164, TMEM185A, TMEM204, TMEM209, TMEM216, TMEM219, TMEM231, TMEM33, TMEM37, TMEM41B, TMEM47, TMEM50A, TMEM61, TMEM63C, TMEM64, TMEM68, TMEM74B, TMIGD2, TMIGD3, TMOD1, TMPO, TMPRSS9, TMSB15A, TNFRSF10B, TNFRSF9, TNFSF9, TNNT1, TOB2, TOMM22, TOP2B, TOR1A, TP53I3, TPD52L1, TPI1, TPM1, TPMT, TPR, TPRA1, TPRG1, TPRN, TPSB2, TPSG1, TPST1, TRABD2A, TRAF1, TRAM1, TRAPPC13, TRAPPC14, TREM2, TRIM16, TRIM23, TRIM25, TRIM28, TRIM32, TRIM33, TRIM45, TRIP11, TRIP12, TRPC1, TRPS1, TRRAP, TSC22D2, TSGA10, TSNAX, TSPOAP1, TSPYL2, TSTD2, TTC19, TTC21B, TTC27, TTC33, TTC39B, TTC7A, TTI1, TTPAL, TUB, TUBA4A, TUG1, TXLNB, TXN2, TXNDC16, TXNDC17, TYMS, TYRO3, TYW1, U2SURP, UBALD2, UBE2D3, UBE2M, UBE2S, UBE3C, UBN2, UBR1, UBR5, UCMA, UGDH, ULK4, UNC5D, USF3, USH1C, USHBP1, USP16, USP22, USP28, USP32, USP42, USP9X, UTP18, UVSSA, VAMP8, VAX2, VEGFC, VHL, VIM, VMAC, VOPP1, VPS25, VPS37D, VPS45, VPS53, VRK2, VSIG4, VTA1, WAC, WAS, WDFY2, WDR1, WDR12, WDR43, WDR46, WDR47, WDR5B, WDR7, WDR73, WDR88, WDR89, WEE1, WNK1, WNT16, WNT3A, WNT5B, WSCD2, WWC2, XCL2, XDH, XK, XPA, XPNPEP1, XPNPEP2, XPO5, XRCC2, YBX1, YIPF5, YIPF6, YPEL1, YY1AP1, ZBED6, ZBED8, ZBTB10, ZBTB17, ZBTB26, ZBTB44, ZBTB47, ZBTB48, ZC3H18, ZC4H2, ZDHHC3, ZDHHC4, ZFP14, ZFP30, ZFP64, ZFP69B, ZG16B, ZHX1, ZMYND10, ZNF117, ZNF132, ZNF134, ZNF142, ZNF181, ZNF189, ZNF19, ZNF225, ZNF229, ZNF233, ZNF239, ZNF311, ZNF324, ZNF347, ZNF354B, ZNF420, ZNF483, ZNF491, ZNF500, ZNF507, ZNF513, ZNF514, ZNF518B, ZNF532, ZNF549, ZNF558, ZNF559, ZNF560, ZNF564, ZNF568, ZNF581, ZNF583, ZNF611, ZNF621, ZNF660, ZNF665, ZNF683, ZNF711, ZNF717, ZNF726, ZNF730, ZNF763, ZNF771, ZNF772, ZNF785, ZNF805, ZNF829, ZNF846, ZNF875, ZNF879, ZNF90, ZNF93, ZNRF3, ZP1, ZRANB1, ZRANB3, ZSCAN16, ZSWIM7, ZWINT
Column: aging-14-203807-s003.xlsx-Sheet1-Unnamed_13
Caption: m6A modification clusters using the “limma” package and took the intersection (Figure 5A and **Supplementary Table 4**)

Genes (1558): A2M, AARS2, ABCA6, ABCB10, ABCC10, ABCE1, ABCG1, ABHD1, ABI2, ABRA, ABTB1, ACAD11, ACADVL, ACE, ACO2, ACOT1, ACOT9, ACP4, ACSL5, ACSM3, ACTA1, ACTB, ACTN4, ACTR3B, ACY1, ADA2, ADAM12, ADD3, ADGRE5, ADGRG4, ADGRG6, ADH6, ADIPOR2, ADPRH, ADPRM, AFG2B, AHCTF1, AIF1L, AKAP1, AKAP11, AKAP3, ALDH18A1, ALDH1A3, ALDH1B1, ALDH3B1, ALDH6A1, ALG9, ALKBH7, ALOX5, ALPL, ALX1, AMDHD2, AMIGO2, ANGPTL4, ANKHD1, ANKRD11, ANKRD33, ANKRD6, ANP32E, AOC3, APEX1, APLP2, APOC1, APOD, APPL1, AQP11, AQP3, AR, ARAF, AREL1, ARHGAP1, ARHGAP24, ARHGAP39, ARHGAP4, ARHGAP44, ARHGDIB, ARHGEF15, ARHGEF25, ARHGEF37, ARHGEF39, ARID1A, ARK2N, ARL10, ARL14EPL, ARL15, ARL3, ARL6IP5, ARLN, ARMC1, ARNT, ARPC2, ARRDC4, ARV1, ASAP1, ASB8, ASB9, ASCC2, ASH1L, ASMTL, ATAD3A, ATAD3B, ATF3, ATF7, ATF7IP, ATG4C, ATP11C, ATP2C1, ATP5MC3, ATP5ME, ATP6V1E2, ATP6V1F, ATPAF1, ATXN10, ATXN1L, AURKAIP1, AURKC, B3GALNT2, B3GALT5, B4GALT1, B4GALT3, BAZ2B, BCKDHB, BCL2L12, BCL7B, BCL9L, BHMT2, BICRAL, BLMH, BLOC1S2, BMAL2, BNC1, BNC2, BOLA1, BOLA2B, BROX, BRS3, BRSK2, BTBD2, BTBD7, BTC, BTG1, BTN3A1, BUD31, BYSL, C16orf95, C1D, C1QB, C1R, C1orf226, C1orf74, C1orf94, C21orf58, C2orf78, C3orf49, C5, C5orf24, C7orf33, C9orf72, CA14, CA5B, CA8, CABIN1, CACHD1, CACNA1C, CACUL1, CADM3, CALM2, CAMSAP1, CAP2, CAPN14, CAPNS1, CAPZB, CARD16, CARMIL1, CARNMT1, CASP4, CASQ2, CATSPERZ, CAVIN4, CBX7, CC2D2A, CCAR1, CCDC12, CCDC27, CCDC88A, CCDC9B, CCL14, CCL3, CCM2, CCNE2, CCNK, CCNO, CD6, CD81, CDC42EP1, CDC42EP5, CDCA2, CDH5, CDK4, CDK5RAP2, CDK6, CDK7, CEBPZ, CELF2, CENPA, CENPE, CENPF, CENPI, CENPK, CENPN, CENPS, CEP152, CEP350, CEP41, CEP97, CERKL, CERS6, CFAP44, CFAP65, CFAP77, CFAP97, CFD, CFHR3, CFL2, CFP, CHD8, CHIC1, CHMP4B, CHMP6, CHP2, CHRAC1, CHRDL2, CHRFAM7A, CHST7, CIAO1, CIART, CIB4, CIDEB, CIP2A, CIPC, CKAP2, CLCN2, CLDN1, CLDN5, CLDN9, CLEC10A, CLEC11A, CLEC5A, CLIC4, CLK1, CLMB, CLTRN, CMSS1, CMTM3, CMTM8, CNIH1, CNNM1, CNOT6L, CNOT7, CNPY1, CNPY3, CNST, CNTN3, CNTN5, COG3, COL11A1, COL16A1, COL1A2, COLEC10, COLEC12, COMMD3-BMI1, COMMD8, COPZ1, COQ10B, COQ8A, CORO1A, CORO7, COTL1, COX19, COX4I1, COX7B2, CPED1, CPNE6, CPNE7, CPXM1, CRAMP1, CRELD2, CRISPLD1, CRYBG3, CRYGD, CT55, CT83, CTF1, CTNNA3, CTNNBIP1, CTSB, CTSC, CTXN1, CUL7, CWF19L2, CXCL14, CXorf38, CXorf66, CYB5R2, CYB5R5, CYP27C1, CYP2S1, CYTH1, DAND5, DAP3, DAZAP1, DBNDD1, DCAF12L1, DCAF12L2, DCAF16, DCBLD2, DCHS1, DCN, DCTPP1, DDA1, DDAH1, DDX10, DDX28, DDX60, DENND6B, DEPP1, DEPTOR, DGKI, DHCR7, DHRS3, DHRS7, DHX36, DHX37, DIABLO, DIAPH2, DLK1, DLL1, DMAC1, DMAC2L, DMRTA2, DNAJA3, DNAJB14, DNAJB5, DNAJC21, DNAJC22, DNASE2, DNER, DNPH1, DOK5, DPEP2, DPM2, DPP4, DPP8, DPYSL5, DRC8, DRG1, DSCC1, DSTYK, DTX4, DVL1, DYNC1H1, DYNC2LI1, DZIP3, E2F7, EDEM3, EEF1A2, EFCAB14, EFNA2, EFNB3, EFR3B, EGFL7, EHHADH, EIF2AK1, EIF2B2, EIF3L, EIF4A1, EIF4EBP2, EIF4G1, EIF5A2, ELANE, ELN, ELOVL6, EML3, ENC1, ENG, ENPP2, ENTR1, EPB41, EPDR1, EPG5, EPHA2, EPHA4, EPHB1, EPOP, ERGIC1, ESAM, ESRRG, ESYT3, ETNK1, ETV4, EVA1A, EXO1, EXOSC10, EXOSC6, FAH, FAM111B, FAM124A, FAM13A, FAM161A, FAM171A1, FAM178B, FAM184A, FAM186B, FAM193B, FAM20C, FAM229B, FAM241B, FAM76B, FAM78A, FANCD2, FANK1, FARSA, FASLG, FASTK, FASTKD2, FAT3, FAXC, FBXL19, FBXO10, FBXO41, FBXO45, FBXW8, FCGR2A, FCGR2C, FGF9, FGFR4, FHIP2B, FHL5, FIBP, FIGNL1, FIRRM, FJX1, FKBP10, FKBP9, FKBPL, FKRP, FLT4, FMN2, FMNL1, FNIP1, FRMPD3, FSCN1, FSCN2, FSTL1, FTCDNL1, FTH1, FUCA2, FUOM, FUT4, FXR1, FYN, GAB1, GAK, GALNT6, GALNT7, GATD1, GCN1, GDF7, GDF9, GDI2, GGNBP2, GGT7, GIPC1, GJA1, GJA8, GLDC, GLO1, GLYCTK, GLYR1, GNAI1, GNG4, GNL3, GOLGA8K, GOLGA8Q, GOLT1B, GON4L, GOT2, GPIHBP1, GPN1, GPR137B, GPR141, GPR19, GPR37, GPR39, GPSM3, GPX6, GPX7, GRIA1, GRIK5, GRIN2A, GSG1, GSTCD, GTF2H3, GTF3C3, H2AX, H2BC5, H2BW2, H3-3B, H3C3, H4C4, HADH, HAS1, HAVCR2, HAX1, HCK, HDAC10, HDAC4, HELZ, HEMK1, HERC2, HERPUD1, HEY1, HGS, HIF3A, HIGD1B, HIPK2, HK2, HLA-C, HLA-DMA, HMGB3, HMGCS1, HMHB1, HNF4G, HNMT, HNRNPA1L3, HNRNPAB, HNRNPC, HNRNPCL2, HNRNPLL, HOGA1, HOMEZ, HOXA13, HOXB6, HOXD1, HPD, HR, HS1BP3, HS3ST1, HSD11B2, HSD17B14, HSH2D, HSPA12B, HSPA4L, HSPB8, HSPD1, HSPH1, HTD2, HTR1A, ICA1, ICAM1, ICAM2, ICE1, IER2, IER5L, IFITM10, IFT38, IGDCC3, IGFBP2, IGFBPL1, IGSF21, IL17RE, IL1RN, IL20, IL23A, IL27RA, IMPA1, IMPACT, INA, INAFM1, INCA1, ING3, INPPL1, INSYN2B, INTS11, INTS2, INTS4, INTS7, INVS, IPO4, IQCF1, IRAG2, IRAK4, IRF1, IRF2, IRF6, ISCA1, ITGA10, ITGA8, ITGAM, ITIH3, JAG2, JAML, JDP2, JMJD7, JPH2, JUNB, KBTBD4, KCNA5, KCNE4, KCNH4, KCNIP1, KCNK10, KCNK3, KCNK4, KCNK6, KCNK7, KCNMA1, KCNN2, KCNQ2, KCTD12, KDM1A, KDM2A, KDM3B, KHNYN, KIAA0040, KIF16B, KIF20A, KIF22, KIF23, KIF2A, KIF3A, KIF3B, KIRREL2, KIZ, KLF15, KLF4, KLHDC10, KLHDC7B, KLHDC8B, KLHDC9, KLHL11, KLHL30, KLHL7, KLHL9, KLLN, KLRB1, KLRD1, KPRP, KRT10, KRT18, KRTAP5-3, L3MBTL1, LAPTM4A, LAPTM4B, LAPTM5, LAT, LCA5, LCK, LCLAT1, LCP2, LDAF1, LDLR, LDLRAD2, LGALS3, LGALS9, LGSN, LHPP, LILRA4, LILRB4, LIMCH1, LIX1L, LMBR1, LNPEP, LNPK, LONRF2, LPAR1, LPCAT2, LPIN2, LPP, LRCH3, LRCOL1, LRFN3, LRMDA, LRP2BP, LRRC25, LRRC37B, LRRC3B, LRRC59, LRRC8B, LSM14A, LTB4R, LTBP2, LTF, LUC7L2, LUZP1, LY6G6D, LY86, LYPLA2, LYRM4, LYRM7, MACO1, MACROD2, MAD2L1BP, MAEL, MAGEE1, MANBAL, MAP3K14, MAP3K21, MAP3K4, MAP6D1, MAPK1IP1L, MARCOL, MAT2A, MATR3, MBIP, MBOAT2, MC5R, MCFD2, MCM10, MCRIP1, MED1, MED12, MED14, MED23, MEDAG, MEGF9, MELK, METTL14, MFSD11, MFSD6, MGMT, MIA3, MICA, MICAL1, MILR1, MIP, MISP3, MKX, MLLT6, MME, MMP1, MMP9, MNAT1, MND1, MNS1, MOB2, MOB3A, MOGS, MOK, MORN4, MORN5, MOXD1, MPL, MPP1, MPZL3, MRE11, MRPL12, MRPL20, MRPL27, MRPL39, MRPS17, MRPS18B, MRPS2, MRPS28, MRTO4, MSANTD4, MSC, MSH3, MSR1, MT1G, MTA3, MTCL1, MTF2, MTFP1, MTG1, MTHFD2L, MTIF2, MTMR11, MXD4, MYBL1, MYCBPAP, MYCT1, MYDGF, MYEF2, MYH7B, MYL3, MYLIP, MYO6, MYOM1, MYRIP, NAA25, NAA40, NACC2, NAPB, NARF, NASP, NBPF1, NBPF20, NBPF26, NBPF6, NCOA6, NCOA7, NCR1, NDRG2, NDST4, NDUFB8, NECAB3, NECAP1, NEGR1, NEK7, NEMP1, NFATC2, NFATC3, NFIA, NFILZ, NIBAN2, NIP7, NIPA2, NKX2-4, NLRP2, NLRX1, NMBR, NME6, NMUR1, NNT, NOC4L, NODAL, NOL4L, NOL8, NOP9, NOS3, NOTO, NOVA2, NPAT, NPC1L1, NPEPPS, NPM1, NPPA, NPR2, NPRL3, NPTX2, NPW, NR4A3, NRG1, NSMAF, NTMT1, NTN4, NTSR1, NUAK2, NUDT16, NUP58, NUP85, NUP93, NUTF2, NXNL2, NXPH3, NXPH4, ODF2, OGFR, OGT, OR2S2, OSBPL10, OSBPL11, OSGEPL1, OTUB1, OTX1, OXSR1, P4HA1, PABPC1L2B, PAGR1, PALM, PANK4, PAQR4, PAQR6, PAQR8, PAQR9, PARD6A, PARP14, PATE4, PAX3, PBXIP1, PCBD2, PCDH1, PCDH12, PCDH7, PCMTD1, PCNX1, PCSK7, PDCD1, PDCD6, PDCD7, PDE11A, PDE1C, PDE2A, PDE6B, PDGFB, PDGFRL, PDIA4, PDPN, PDXP, PDZD4, PDZRN3, PDZRN4, PEX14, PEX16, PFKP, PGBD1, PGD, PGK1, PGPEP1, PHC3, PHETA1, PHF11, PHF20, PHF6, PHF7, PHLDA1, PHOX2B, PHYHIP, PI4K2A, PIBF1, PIERCE1, PIGP, PIK3C2A, PIK3CG, PIK3R4, PIP5K1C, PITPNA, PJA2, PLA2G15, PLAC9, PLAGL1, PLAGL2, PLBD1, PLCXD2, PLEK2, PLEKHA8, PLEKHG3, PLIN4, PLP2, PLPPR2, PLS3, PLSCR2, PLTP, PLXNC1, PMS2, PNRC1, POFUT2, POFUT4, POGZ, POLD2, POLR2M, POLR3A, POLR3K, POU4F3, PPARA, PPIC, PPIG, PPIH, PPM1L, PPP1R16B, PPP1R3E, PPP1R9B, PPP2R1A, PPP2R2B, PPP2R3A, PPP4R3B, PRC1, PRDM15, PRDX1, PRDX4, PRDX5, PRDX6, PREPL, PRICKLE1, PRIMA1, PRIMPOL, PRKCH, PRKG1, PRMT1, PROKR2, PROSER1, PROX1, PRPH, PRR29, PRSS38, PRTG, PRUNE2, PSMA5, PSMB5, PSMC4, PSMD7, PSMD8, PSME2, PSORS1C2, PSPH, PSTPIP1, PTAR1, PTBP2, PTBP3, PTCD2, PTGER3, PTGES2, PTGIR, PTPA, PTPN22, PTPRM, PTX3, PUS10, PYROXD1, RAB11FIP2, RAB11FIP3, RAB23, RAB27A, RAB33B, RAB37, RAB38, RAB39B, RAB3IL1, RAB3IP, RAB6C, RABEP2, RACGAP1, RAD9B, RALGAPA1, RALGDS, RANBP3, RAP1A, RAP2B, RAPGEF5, RAPH1, RARS1, RASGRF1, RASGRP4, RASSF3, RBBP7, RBM14, RBM14-RBM4, RBM45, RBMS2, RBP4, RBPMS, RCC2, RCCD1, RCE1, RECQL4, REEP1, RELB, RELT, RETN, RFFL, RGS10, RGS4, RGS7BP, RHOB, RHOBTB3, RHOQ, RIBC2, RIGI, RIMOC1, RIN1, RIPK2, RIPOR2, RIPPLY3, RMDN1, RMND5B, RNASE2, RNF11, RNF111, RNF112, RNF14, RNF2, RNF214, RNF44, RNGTT, RNMT, ROCK1, ROM1, ROPN1, ROR1, RP1, RPE65, RPL10A, RPL34, RPL6, RPL7, RPL8, RPRM, RPS14, RPS15, RPS15A, RPS16, RPS24, RPS26, RPS4X, RPS6KA4, RPS6KA5, RRM1, RRP12, RSPH14, RSPRY1, RTF1, RTL6, RUNX2, RWDD1, S100Z, SACS, SAMD13, SAMD8, SAPCD2, SAR1B, SAT2, SAV1, SBSN, SBSPON, SC5D, SCAND1, SCARF1, SCN2A, SCRG1, SCRN1, SCUBE3, SCYL1, SEC11A, SEC61A1, SELENOF, SEMA3C, SEMA3G, SEMA4A, SEMA6B, SENP6, SEPHS1, SEPTIN7, SERINC1, SERPINA10, SERPINB4, SERPINB6, SERTAD2, SETD5, SF3B5, SF3B6, SFXN1, SGCB, SH2D3A, SH3GLB2, SHB, SHISAL2A, SHISAL2B, SHQ1, SIDT1, SIMC1, SIN3A, SIX2, SKIC2, SLAIN2, SLC11A2, SLC16A13, SLC16A3, SLC19A3, SLC25A11, SLC25A19, SLC25A25, SLC25A3, SLC25A39, SLC25A42, SLC25A43, SLC26A4, SLC27A1, SLC29A4, SLC2A7, SLC2A9, SLC31A2, SLC33A1, SLC35D4, SLC38A2, SLC38A7, SLC39A7, SLC40A1, SLC44A1, SLC4A7, SLC51A, SLC6A20, SLC8A1, SLFN13, SLITRK1, SLPI, SLTM, SMAD2, SMAD5, SMARCA2, SMCO2, SMCO4, SMCP, SMG5, SMIM15, SMIM8, SMOC1, SMPD2, SMPDL3B, SNAI1, SNAI2, SNAP25, SNAP47, SNRK, SNRPB, SNRPC, SNRPD1, SNRPF, SNTA1, SNTB2, SNU13, SNX10, SNX31, SNX7, SOAT1, SOD3, SOX15, SOX18, SOX7, SPACA9, SPAG8, SPARCL1, SPATA31F1, SPATA33, SPATA46, SPATC1, SPATS1, SPC25, SPDYE18, SPIN4, SPINK8, SPINT1, SPMAP2L, SPON2, SPOPL, SPPL3, SPRED2, SRCAP, SRD5A3, SREK1IP1, SRFBP1, SRGN, SRPX2, SRRD, SRRM5, SRSF11, SSH3, SSRP1, SSTR1, SSU72, ST7L, STAG1, STAG2, STAMBPL1, STEAP1, STK25, STK33, STMN1, STMND1, STN1, STOM, STX10, STX3, STX4, SUGP2, SUGT1, SUMF1, SVIL, SYNJ1, SYNPO2, SYT10, SYTL1, SYTL3, TAB1, TAB2, TACR2, TADA1, TAF6, TAF7L, TAFA3, TAFA4, TAGAP, TAGLN, TANGO2, TARBP2, TAS2R20, TAS2R3, TAS2R4, TATDN1, TATDN2, TBC1D8, TBKBP1, TBL2, TBP, TBX19, TBX21, TBX3, TCAIM, TCEAL6, TCEANC, TCF15, TCF19, TCF23, TCF24, TCF4, TCIRG1, TEKTIP1, TEP1, TESC, TEX12, TFAP2A, TFEB, TFRC, TGIF1, THBS2, THOC3, THOC7, THRA, THRB, THSD1, THUMPD3, TIGD5, TIMM50, TIPARP, TIPE3, TIPIN, TK2, TLCD3A, TLR7, TMED9, TMEM108, TMEM116, TMEM119, TMEM138, TMEM140, TMEM14A, TMEM161A, TMEM161B, TMEM167B, TMEM185B, TMEM201, TMEM208, TMEM216, TMEM223, TMEM252, TMEM266, TMEM35A, TMEM39B, TMEM43, TMEM50B, TMEM62, TMEM63B, TMEM71, TMEM80, TMEM9B, TMOD1, TMSB10, TMSB4Y, TNFRSF10A, TNFSF8, TNXB, TOMM40L, TOP2B, TOX2, TOX4, TP53TG3, TP73, TPGS1, TPM2, TPPP, TPTE, TRADD, TRAF7, TRAK1, TRAM1, TRAM1L1, TRANK1, TRAPPC2, TRIM32, TRIM36, TRIM46, TRIM56, TRIM68, TRIP12, TRPA1, TRUB2, TSACC, TSLIG3B, TSN, TSPAN17, TSPAN2, TSPAN8, TSPYL4, TSSK3, TSTD2, TTBK2, TTC6, TTK, TTLL4, TTYH3, TUBGCP2, TWIST2, TWNK, TXK, TXLNG, TXNL4A, U2SURP, UBA3, UBAP2, UBE2J2, UBE2Q2, UBE2T, UBE2Z, UBE3A, UBTD1, UBXN11, UCHL1, UCHL5, UFM1, UGP2, UGT3A2, UIMC1, ULBP1, ULK2, UNC119B, UNC13C, UPP1, URB2, USH1C, USHBP1, USP20, USP27X, USP34, USP35, USP54, UVSSA, UXS1, VASP, VAV1, VAX2, VCPIP1, VENTX, VEPH1, VMA22, VMO1, VNN1, VPS13A, VPS13B, VPS26A, VTN, VWA5A, VWA7, VWA8, VWC2L, VXN, WDFY4, WDPCP, WDR13, WDR35, WDR81, WDR82, WDR87, WFDC1, WFDC10B, WFDC2, WFDC3, WHR1, WIZ, WNK4, WNT7B, WRAP73, WTAP, WWC1, WWTR1, XCL1, XPC, XPO6, XRCC2, YEATS2, YES1, YIPF1, YIPF4, YKT6, ZBED3, ZBED6, ZBTB16, ZBTB40, ZBTB41, ZBTB5, ZBTB7B, ZC3H6, ZC3HAV1L, ZDHHC1, ZDHHC21, ZDHHC24, ZFP14, ZFP36, ZFP91, ZFTA, ZHX1-C8orf76, ZMAT4, ZNF12, ZNF121, ZNF14, ZNF195, ZNF211, ZNF213, ZNF214, ZNF234, ZNF250, ZNF251, ZNF263, ZNF286A, ZNF287, ZNF30, ZNF311, ZNF33A, ZNF382, ZNF385D, ZNF425, ZNF439, ZNF442, ZNF48, ZNF493, ZNF500, ZNF518B, ZNF524, ZNF561, ZNF562, ZNF566, ZNF572, ZNF605, ZNF609, ZNF627, ZNF628, ZNF641, ZNF680, ZNF682, ZNF696, ZNF724, ZNF729, ZNF765, ZNF770, ZNF775, ZNF804B, ZNF831, ZNF844, ZNF846, ZNF850, ZNF852, ZNF860, ZNHIT6, ZSCAN18, ZSCAN20, ZSCAN5A, ZWILCH, ZYG11B, ZYX
Column: aging-14-203807-s003.xlsx-Sheet1-Unnamed_14
Caption: m6A modification clusters using the “limma” package and took the intersection (Figure 5A and **Supplementary Table 4**)

Paper: PMC8791212 (part 7 of 10)
